Gene lists read by software from the paper's tables and supplementary files (Rummagene). Names were converted to human gene symbols, whatever the organism studied; row order is not kept.

Genes (11): KRT3 KRT15 KRT7 KRT10 KRT16 KRT14 KRT4 KRT5 KRT17 KRT18 KRT9
Column: tp-11-09-1445-supplementary.pdf-6-K1

Paper: PMC9561515
